Paper: PMC6722227
Source: Rummagene, which extracts columns of genes from supplementary tables. Genes are given as human symbols even where the study used another organism, and not in the table's order.

Column: fimmu-10-02034.nxml--Genes
Caption: hence modulates individual's susceptibility to acquire diseases including RVVI, as evidence by several studies (**Table 1**)  Human genes conferring susceptibility to RVVIIL-1raIL-1βIL-4IL-6IL-8TNF-aPRKCAFLT1CRH-BPCRHCRH-R2MTHFRTLR2TLR4TLR7TLR9CIAS1MBL2CLEC7ACARD9
Genes (18): CRHBP MTHFR TLR4 NLRP3 IL1RN TNF CRH PRKCA CRHR2 CARD9 CLEC7A TLR9 IL4 IL6 TLR7 FLT1 TLR2 MBL2
